Paper: PMC11965064
Gene lists read by software from the paper's tables and supplementary files (Rummagene). Names were converted to human gene symbols, whatever the organism studied; row order is not kept.

Column: 13659_2025_502_MOESM1_ESM.docx-0-Gene
Genes (42): KRT1 ACAP2 IGF1R GOLGA2 NCBP1 FLG2 PCK2 ABR MAT2A EEF1A2 COPB2 EXOC3 GPD2 SEC24B KRT10 FKBP10 BTAF1 PFKP KRT2 TUBGCP2 MYO1C STRIP1 TRAP1 SLC2A3 SLC1A5 HNRNPR NEK9 RARS1 NUP155 MRC2 PTCD3 IGF2BP1 HSPA8 MTHFD1L PIP TUBGCP3 TLN1 DERL1 KRT6A CUL5 CUL1 SEC24C

Column: 13659_2025_502_MOESM1_ESM.docx-1-Gene
Genes (18): NUP133 GFM1 DHX30 RANBP6 MTHFD1L WASHC5 RANGAP1 ROCK2 MCM4 SERPINB1 ADGRE5 BSG HSPA5 FANCI ELP2 UPF1 ATIC CUL4B

Column: 13659_2025_502_MOESM1_ESM.docx-2-Uniprot_accession_No
Genes (225): SEMA4G CHORDC1 YJEFN3 ANXA10 KIF20A CCNB1 RCBTB2 CD226 IKBKG MMP12 GBA1 CRB2 DOK3 CDC20 TOMM5 NUTM2B ZC3H12B MPP3 GGNBP2 NPIPB5 FRMD7 DACT3 ADSS1 ST6GAL1 DRP2 FUT4 ZDHHC11B IL11 DNAJA4 AGAP4 H2BC6 SRRM5 CEACAM19 AKR7A3 MAMDC4 DNAJA3 TAS2R5 CHRD HSPA6 SACK1D CYFIP1 BNIPL HLA-A NUSAP1 IGFN1 ASIC3 ADM5 OLFM1 HSPH1 H2AC12 GARIN1A DPYSL4 NEK10 ARC SYNGAP1 PRXL2B PILRA ARHGAP6 SSUH2 PMFBP1 C9orf43 SLC27A3 ZSCAN5A CENPE CYP4F11 SHMT1 AOC2 DNASE1 OTOF RGMA HES7 SYCP2 UCP3 GCHFR MCOLN3 LUM IBTK LRRC7 CKS2 PROZ CCDC17 NHLH1 CACNB2 HTRA3 OLR1 NRXN2 SPRED3 LAMP3 PTHLH EEF1B2 SEMA6A PSEN2 TAMM41 ATAD3B PTPRK MYH3 SINHCAF KBTBD3 MST1 ANKLE1 GTSE1 PLK1 NOP9 FBXW10 HMGCR PXMP4 DNAJA1 DEPDC1B HMGCS1 RRAD CELA2B SAPCD2 PLEKHO2 FAM194C HSPA2 ACTC1 SNAI1 PLEKHO1 FRAS1 WTIP MFNG IL12RB2 CCL2 AURKA MMP14 CBR3 TAGLN NTAN1 AMH TOP3B PTGER3 PTGER4 FBXW10B TUBB1 SLIT2 DAW1 CLCF1 RYR3 FHOD3 WDR97 LPAR4 SLC6A19 FOSL1 NPIPB12 FAM156B SLC15A3 PINX1 PCF11 MAP3K15 SGO2 WNK4 GALR3 HSPA8 C1QTNF1 NSDHL GRIK5 MAPK8IP1 ANGPT2 CDH5 H3C13 BAG3 LGALS8 LRRC66 PIF1 ARHGDIB ZDHHC11 MFSD2A IGFL2 ZNF485 AOC3 DRC5 ZNG1C NPR2 ANKRD61 TAMALIN DBF4B NAT1 ACER2 SPRN LRTOMT SLCO1C1 CALHM2 QRICH2 DNAJB1 MTNR1A HAL IMPDH2 STXBP5L NPIPB11 KRT17 HAUS7 PDCD1LG2 E2F5 H2BC18 HSD11B2 LRIT3 OSGIN1 CDCA3 FOXD4L1 UNKL TUBB4B IL18BP HKDC1 BRICD5 PRICKLE1 PABPC1L HBEGF SMTN TGM1 AKR1C3 BLOC1S1 GPR75 SGPP2 TUBA1A XKR8 CABYR TUBB2A SPACA6 STON1 RSPO3 GBP1 ZNF704 MYH15 MINAR1 LCAT

Column: 13659_2025_502_MOESM1_ESM.docx-2-Gene
Genes (227): SSUH2 IL12RB2 CDH5 PSEN2 TOMM5 RSPO3 DACT3 CHRD DPYSL4 ZNF485 PLEKHO1 TOP3B BLOC1S1 RYR3 IL11 SLC15A3 GALR3 NPIPB3 FRAS1 KBTBD3 XKR8 OSGIN1 PINX1 SLCO1C1 SRRM5 SLIT2 MAP3K15 GRIK5 CYFIP1 NHLH1 CCL2 ARHGAP6 YJEFN3 LRIT3 GGNBP2 DNAJA3 FRMD7 FOSL1 HSPA8 BAG3 ASIC3 NAT1 OTOF EEF1B2 CHORDC1 ZDHHC11B C1QTNF1 NPIPB5 DRP2 TAMM41 CENPE SEMA6A AKR7A3 BNIPL PTGER3 CABYR DNAJB1 TGM1 DBF4B HLA-A ANKRD61 MYH3 NRXN2 FAM156B NOP9 SGPP2 HAL SYNGAP1 IKBKG SEMA4G NUTM2B BRICD5 TAMALIN ACER2 CCNB1 MPP3 ADSS1 SYCP2 PLEKHO2 WNK4 CD226 ZC3H12B CKS2 MYH15 IMPDH2 FBXW10B NUSAP1 UCP3 AOC3 HTRA3 ATAD3B NPIPB12 FUT4 TUBB4B LRRC7 SPRN SLC6A19 H2BC18 PMFBP1 SACK1D MCOLN3 GTSE1 TUBB1 CRB2 DOK3 HKDC1 FBXW10 ZSCAN5A AKR1C3 MFNG WDR97 TAGLN PRXL2B PTPRK PTHLH GBP1 CALHM2 AMH MAMDC4 IGFN1 H3C13 LGALS8 MINAR1 DRC5 SAPCD2 RRAD LRRC66 AGAP4 NSDHL IGFL2 FOXD4L1 ANXA10 GARIN1A KRT17 GPR75 CBR3 NEK10 IBTK DAW1 LRTOMT MST1 ARC ARHGDIB NPIPB11 ST6GAL1 ZNF704 LAMP3 HSPA6 SPRED3 HMGCR IL18BP PTGER4 CLCF1 DNAJA1 FAM194C UNKL GPHRB SHMT1 DEPDC1B PABPC1L HSPH1 ZDHHC11 PDCD1LG2 MMP12 CDCA3 PCF11 HES7 TUBA1A HAUS7 C9orf43 SPACA6 NTAN1 OLR1 HSD11B2 SMTN MFSD2A ANKLE1 QRICH2 PLK1 TUBB2A STXBP5L ANGPT2 H2BC6 PRICKLE1 OLFM1 KIF20A CYP4F11 NPR2 ACTC1 PIF1 ADM5 CEACAM19 STON1 DNAJA4 TAS2R5 AOC2 LPAR4 MTNR1A MAPK8IP1 FHOD3 ST6GALNAC6 RCBTB2 HSPA2 CDC20 DNASE1 LCAT CELA2B SNAI1 RGMA HMGCS1 AURKA SGO2 LUM CCDC17 PROZ H2AC12 GCHFR GBA1 E2F5 SLC27A3 WTIP MMP14 PILRA HBEGF SINHCAF CACNB2 PXMP4

Column: 13659_2025_502_MOESM1_ESM.docx-3-Uniprot_accession_No; 13659_2025_502_MOESM1_ESM.docx-3-Gene
Genes (302): TCP11L2 L3MBTL3 ACAD11 UNC5B IL21R RMI2 NATD1 H1-0 POPDC2 ARHGAP25 ZNF572 TSSK6 LAMA2 FAM117A HSD11B1L TMOD2 KRT86 S1PR2 GRPEL2 ZNF410 PDGFC CBX7 ASNS DHRS4L2 TJP2 TCF19 RAB33B C12orf76 PLCXD1 NAALADL2 NFIL3 GDF15 YPEL5 CDC42BPG MANSC4 ETFRF1 TRIB3 LRRC20 PCK2 TNFRSF19 MESP2 LGALS12 KLF15 ITGB4 PCK1 INHBE MLXIPL PDGFB ERRFI1 PDZD7 ABLIM2 SPTLC3 OPRD1 ZNF329 LCA5 SACK1A C2orf68 DEPTOR CCDC183 RGPD6 RNF144B ARHGAP24 ELP5 STC2 ARID3C GPT2 CASP8AP2 LGALS9B CEBPG KATNAL2 DNAH2 CPEB3 SDHAF4 ITGA2B CLDN9 SHANK3 SMIM10L2B CITED4 MORN4 PSME1 ZNF821 DLC1 LRRC46 PABIR3 ADM2 ERN1 TSC22D3 ACBD4 CSDC2 ASB14 PRSS16 LOC102724560 ULBP1 DBP ZC3H11A AARS1 IL17REL FAN1 SLC7A8 PP2D1 PPM1E LCN12 RNF41 KLF2 GLIPR2 GRB7 RUNDC3B TIGD1 MAP2K6 AHNAK2 TMEM129 ARL4D BCAN C4A KCNU1 SBK3 CEBPB CALHM4 PSAT1 PLEKHG6 ADGRB1 CLDN7 CPT1C ARG2 NDUFS1 BIRC7 ATF3 KIF21B SPATA31H1 SSC5D JPH3 CCR10 NFE2 ZFP90 MYZAP CASP14 BMF EEF2K SPACA9 IL17D BBC3 RNF150 ORAI3 RPS6KA5 HAUS3 IL2RB PAQR8 VPS37D SH3BP2 DHRS3 CBS CD300H PTPRH GON7 EPHX2 OXLD1 ZNF674 SSBP2 DTL RASGRF1 LRRC75A PSPH MAB21L4 CARS1 CHAC1 CRISPLD1 CREBRF NR1D1 CUTA PIH1D2 DYNLRB2 TPGS1 RORC CCDC69 EXOC3L1 ERICH2 LOC102724652 GOLT1A JDP2 C7orf25 ESPN ZSCAN2 CMTM1 NXNL2 INAFM2 NINL ENKD1 GSDMD ABCG1 UBR7 LONRF1 VMAC DNAJC18 KNDC1 FUT1 SLC16A4 B3GNT5 PRSS36 JUN RAB26 KIFC1 SLC1A4 C9orf152 PMEL FRMD4B C1QL3 GDPD1 LDHD PARD6A ZSCAN16 ZBED3 CCDC152 SLC43A1 WDR76 S100A14 ECM2 PIERCE1 GJC2 GARS1 NOTCH2NLC FBXL20 CHIC2 FZD4 DDIT4 PKD1L2 C2orf81 HMCN2 C5AR2 FAM241A NUPR1 FRG1 CCT6B NOXA1 PIGZ SLC9A7 BIK ZNF185 TEF RAD17 MYADML2 PLD1 SDCCAG8 CCDC71L ZMYND10 LYRM9 PGPEP1 METTL27 PAPPA2 PPP1R15A ZNF623 ZNF707 FRAT1 KLHL24 PAMR1 C5AR1 FGF21 FAM110D PRSS8 MR1 HILPDA MYB DDR2 ZC3H6 SCN4A PEX5 FAM20C DDIT3 ARRDC3 ARHGAP27 RASD2 BLTP3A CCL28 SLC31A2 TMEM82 EEFSEC RPP25L ABHD14B KIF17 PLPP6 PRIM1 ZC3H12D GTF2H1 CCDC169 CEP20 IFI27L2 IL4I1 TAF9 GRAMD2A CACNA1F SPINT1 CRABP2 ERBB3 MCF2L2 EVI5L FOXP2 CCDC102B HRK KLHDC7B CTH EMID1 ZFP69B TXNIP
